Paper: PMC11006736
Gene lists read by software from the paper's tables and supplementary files (Rummagene). Names were converted to human gene symbols, whatever the organism studied; row order is not kept.

Column: 380_2024_Article_2362.nxml-Table_2-Gene_symbol
Genes (18): ADRA2B, AOX1, CCDC8, CDH13, CHN2, DDR1, EDN1, F3, FSTL3, GATA5, GSN, HBA1, HBA2, IFITM2, MYOC, SNAP25, SSTR5, ZBTB16
